Paper: PMC8129531 (part 1 of 4)
Source: Rummagene, which extracts columns of genes from supplementary tables. Genes are given as human symbols even where the study used another organism, and not in the table's order.

Column: Table_2.xlsx-Cluster_1-HGNC_ID
Caption: seawater transfer we compared the snRNAseq profiles at different developmental points [Figure 2A and **Supplementary Table 2**]  Click here for additional data file
Genes (1705): ABCA1, ABCA12, ABCC1, ABCC2, ABCC5, ABHD3, ABI1, ABI2, ABI3BP, ABL1, ABR, ABTB3, ACAP2, ACE, ACER2, ACIN1, ACKR3, ACKR4, ACKR5, ACTA2, ACTC1, ACTN1, ACTN2, ACVR1, ACVR2A, ACVRL1, ADAM17, ADAM9, ADAMTS1, ADAMTS2, ADAMTS6, ADAMTS8, ADAMTSL5, ADARB1, ADCY6, ADD1, ADGRA1, ADGRA2, ADGRA3, ADGRB1, ADGRD1, ADGRG6, ADGRL3, ADGRL4, ADIPOQ, ADM2, ADRA1B, ADRA1D, ADSS1, AEBP1, AEBP2, AFAP1, AFAP1L1, AFDN, AGAP3, AGBL1, AGO1, AGRN, AGT, AHCTF1, AHR, AJUBA, AKAP12, AKAP6, AKAP9, AKT2, ALDH1A1, ALDH2, ALDOA, ALMS1, ALOX12, AMOTL2, AMPD1, AMPD2, ANGPT2, ANGPTL4, ANGPTL7, ANK1, ANK2, ANK3, ANKHD1, ANKRD1, ANKRD11, ANKRD33, ANKRD33B, ANKS1A, ANKS1B, ANKS6, ANO8, ANOS1, ANTXR1, ANTXR2, AP2A1, AP2B1, AP2M1, AP3D1, AP5Z1, APCDD1, APH1A, APLNR, APLP1, APOC1, APP, APPL1, ARFGEF1, ARGLU1, ARHGAP12, ARHGAP17, ARHGAP20, ARHGAP21, ARHGAP23, ARHGAP31, ARHGAP35, ARHGAP6, ARHGAP9, ARHGEF12, ARHGEF17, ARHGEF19, ARHGEF25, ARHGEF26, ARHGEF28, ARID1A, ARID1B, ARID2, ARID4B, ARID5B, ARIH1, ARK2C, ARL3, ARMC5, ARMC9, ARNT2, ARRDC3, ARSI, ARVCF, ASAP1, ASAP2, ASB13, ASB2, ASIC1, ASPSCR1, ASXL1, ATAD2, ATF4, ATF7IP, ATG2A, ATOH8, ATOSA, ATP1A2, ATP1A3, ATP1B3, ATP2A1, ATP8A1, ATRNL1, ATXN2, ATXN2L, ATXN7L2, AUTS2, AXIN2, B3GALT2, BAG6, BAHCC1, BARD1, BAZ2A, BAZ2B, BBS1, BCAR1, BCAR3, BCHE, BCL11A, BCL2, BCL6B, BCL9, BCL9L, BCOR, BDP1, BHLHE41, BHMT, BICC1, BICD2, BIRC2, BIRC6, BLTP1, BLTP3B, BLVRA, BMF, BMP4, BMP7, BMP8A, BNIP3L, BOC, BPTF, BRD2, BRD4, BRD9, BTBD6, BTBD7, BTF3L4, C11orf96, C12orf75, C1QTNF1, C1orf198, C1orf216, C2CD2, C2CD4C, C2orf72, C3, C4B, C5orf15, CA10, CA6, CABIN1, CACHD1, CACNA1B, CACNA1G, CACNA2D1, CACNG5, CAD, CADPS2, CALCB, CALCOCO1, CALCRL, CALD1, CALML4, CAMK1G, CAMK2N2, CAMKK2, CAMSAP1, CAMSAP3, CANT1, CAPN2, CARD10, CASC3, CASK, CASQ1, CASQ2, CAST, CASZ1, CAV1, CAVIN1, CBFA2T2, CBLL1, CBX6, CCAR1, CCDC102A, CCDC171, CCDC6, CCDC80, CCDC83, CCDC88A, CCDC9, CCDC97, CCN2, CCND2, CCNK, CD109, CD248, CD34, CD81, CDC14A, CDC42BPA, CDC42BPB, CDC42EP3, CDC42EP4, CDH2, CDH5, CDH6, CDK12, CDK13, CDK16, CDO1, CDON, CECR2, CEL, CELF4, CELSR1, CEP164, CEP95, CETP, CFAP44, CFAP65, CHADL, CHAF1B, CHCHD10, CHCHD2, CHD3, CHD4, CHD7, CHD8, CHERP, CHORDC1, CHPF2, CHRD, CHRNA7, CHST11, CHST15, CHTF18, CIART, CIC, CISH, CIT, CITED2, CKM, CKMT1A, CKMT2, CLASP1, CLASP2, CLCN1, CLCN2, CLDN5, CLEC16A, CLEC4E, CLIC4, CLIP2, CLSTN1, CLTC, CMKLR2, CNBP, CNNM3, CNNM4, CNOT1, CNOT3, CNTN4, COBL, COG1, COL11A1, COL15A1, COL16A1, COL17A1, COL18A1, COL1A1, COL20A1, COL21A1, COL23A1, COL24A1, COL27A1, COL28A1, COL4A1, COL4A2, COL4A5, COL6A1, COL6A2, COL6A3, COL6A6, COL7A1, COL9A1, COPB2, COPG2, COX4I2, CPD, CPED1, CPNE2, CPT1A, CPXM1, CPZ, CRAMP1, CREB3L2, CREBBP, CRIM1, CRIP3, CROCC, CRTAC1, CRY1, CRY2, CSGALNACT1, CSNK2A2, CSTF2, CTBP1, CTDP1, CTDSP2, CTTNBP2, CUL4A, CXCL12, CYBRD1, CYSTM1, DAAM1, DAB2, DAB2IP, DACH1, DACH2, DACT3, DAG1, DAGLA, DBN1, DCAF10, DCAF12, DCAF6, DCBLD2, DCN, DCP1B, DCT, DCTN1, DDAH1, DDB1, DDI2, DDIT3, DDIT4, DDR1, DDX4, DDX42, DENND1A, DENND2A, DENND2B, DENND3, DENND5A, DESI2, DHRS7C, DHX34, DHX37, DHX38, DHX8, DIAPH1, DIDO1, DIPK1C, DLC1, DLG1, DLGAP1, DLGAP5, DLX1, DLX2, DLX3, DLX6, DNPEP, DOCK5, DOCK7, DOP1A, DOT1L, DPF1, DPF2, DPT, DPYSL3, DPYSL5, DRAXIN, DRD4, DST, DTNA, DUSP6, DVL1, DVL2, DVL3, DYNC1H1, DYRK1B, DZIP1, EBF2, EBF3, ECE2, ECI1, ECM1, ECM2, EDEM3, EDIL3, EDNRA, EEF1A1, EEF2, EFEMP1, EFHD1, EFNB2, EFNB3, EGFR, EHD2, EIF4B, EIF4EBP3, EIF4G1, EIF4G3, EIF5, EIPR1, ELN, ELOVL6, ELP1, EMILIN1, EMSY, ENO3, ENTREP1, EP300, EP400, EPAS1, EPC1, EPHA2, EPHA4, EPHB3, EPHB4, EPN3, EPRS1, EPS15L1, ERG, ERRFI1, ESM1, ESRP1, ESYT2, ETV4, ETV5, ETV6, EVC2, EWSR1, EXOC3L1, EXOC3L2, EXOC4, EXTL2, EXTL3, F2, F2RL2, F3, F5, F8, FAM107A, FAM107B, FAM110B, FAM117A, FAM124B, FAM169A, FAM184A, FAM193A, FAM193B, FAM20C, FAM219B, FARP1, FARP2, FAT2, FAT4, FBLIM1, FBLN1, FBLN2, FBRS, FBRSL1, FBXL4, FBXL7, FBXO10, FBXO31, FBXO34, FBXO42, FBXW9, FCHSD2, FECH, FERMT2, FETUB, FGA, FGD5, FGD6, FGFR1, FHL1, FHL2, FHOD3, FILIP1L, FIRRM, FKBP1B, FKBP5, FKBP9, FLI1, FLII, FLNA, FLNC, FLOT2, FLT1, FMOD, FN1, FNBP4, FNDC1, FNDC3B, FOXC1, FOXF1, FOXJ3, FOXK2, FOXP2, FRMD4B, FRMD6, FRYL, FST, FSTL3, FUS, FXYD6, FZD2, GAB1, GABRD, GAK, GALNT11, GAPDH, GAPVD1, GARRE1, GART, GAS1, GAS6, GATA2, GATA3, GATA6, GATAD2A, GBE1, GCFC2, GCN1, GDNF, GDPD5, GFOD1, GFRA1, GHR, GIGYF2, GIPR, GJC1, GLDN, GLG1, GLI2, GLI3, GLRX3, GLS, GNAI2, GNE, GNG12, GOLGB1, GON4L, GP9, GPATCH8, GPC1, GPD1, GPHN, GPI, GPM6B, GPR146, GPR21, GPS1, GPT, GPX3, GRB7, GRIA4, GRID1, GRN, GSDME, GSE1, GSK3B, GTF2IRD1, GTF3C1, GULP1, GXYLT1, HAPLN3, HAPSTR1, HBP1, HBZ, HCFC1, HDAC4, HDX, HECTD1, HECTD4, HEG1, HELZ, HERC2, HERPUD1, HEY1, HEY2, HGS, HHATL, HIBADH, HIP1, HIP1R, HIPK1, HK1, HLF, HMBOX1, HMCN1, HMGB3, HOGA1, HOMER3, HS3ST3A1, HSD11B2, HSP90AA1, HSPA12A, HSPA12B, HSPB1, HTR2B, HTRA1, HYAL4, ICE1, ID1, IDH1, IFT80, IKBIP, IL17RD, IL6ST, ILDR2, ILK, IMPDH1, IMPG2, INA, INAVA, INF2, ING3, INHBB, INPP4B, INPP5J, INPPL1, INTS1, INTU, IP6K2, IPCEF1, IPMK, IPO13, IPPK, IQCB1, IQCJ-SCHIP1, IRAG1, IRF2BP2, IRF7, ISL1, ISM1, ITGA1, ITGA2B, ITGA5, ITGA6, ITGA7, ITGA8, ITGAV, ITGB1, ITGB3, ITGB4, ITGB5, ITGBL1, ITIH5, ITM2A, ITPRIPL2, JAG1, JAG2, JAM2, JAM3, JMJD1C, JMY, JUP, KANK2, KANSL1, KAT6A, KAT6B, KATNB1, KAZN, KCNG1, KCNH2, KCNN1, KCP, KCTD1, KDM1A, KDM2A, KDM4B, KDM5C, KDM6A, KDM6B, KDR, KHSRP, KIAA0586, KIAA1217, KIAA1328, KIAA1671, KIF13B, KIF19, KIF1C, KIF26A, KIF27, KIF2A, KIF3A, KIF7, KIFAP3, KIFC3, KLF11, KLF12, KLF2, KLHL17, KLHL21, KLHL29, KLHL4, KLHL40, KLHL41, KMT2B, KMT2C, KMT2D, KMT2E, L3MBTL1, LAMA2, LAMA3, LAMA4, LAMB1, LAMB2, LAMC1, LAMC3, LAMTOR1, LASP1, LATS2, LCAT, LDB1, LDHB, LDLRAP1, LEF1, LGI1, LIFR, LIMA1, LIMCH1, LIN7A, LITAF, LMF2, LMO7, LMOD1, LMOD2, LNX2, LONRF1, LONRF2, LONRF3, LOXL2, LOXL3, LPCAT1, LPCAT2, LPIN1, LPIN2, LPL, LRFN3, LRIG2, LRIG3, LRP1, LRP10, LRP5, LRRC15, LRRC28, LRRC32, LRRC8A, LRRC8D, LRRN1, LSAMP, LTBP1, LTBP3, LTBP4, LUZP2, LXN, LYL1, LYVE1, MACF1, MADD, MAGI1, MAML1, MAML2, MAN1A2, MAOB, MAP1LC3B, MAP3K15, MAP3K4, MAP3K6, MAP4K2, MAP4K3, MAP7D1, MAPK12, MAPK14, MAPK15, MAPK8, MAPKAPK3, MAPRE3, MARCHF7, MARK1, MARK2, MAST4, MAZ, MB21D2, MBD5, MBOAT2, MCAM, MCC, MCF2L, MCM3AP, MDN1, MECOM, MED1, MED12, MED13, MED13L, MED14, MED15, MED23, MED25, MEF2C, MEGF6, MEN1, MEOX1, MEPCE, METRNL, METTL21C, MGAT3, MGAT4B, MGAT5, MGLL, MIB1, MICAL2, MIPOL1, MISP, MKNK1, MKRN1, MLF1, MLIP, MLLT10, MLPH, MMP11, MMP17, MMP2, MMP23B, MMP9, MMRN2, MMS22L, MN1, MON2, MPDZ, MPHOSPH8, MPP2, MPRIP, MRE11, MRTFB, MSH2, MSL2, MSL3, MSRB3, MSS51, MSX1, MTA1, MTBP, MTMR11, MTMR7, MTSS1, MTSS2, MTTP, MTUS1, MUSTN1, MXRA5, MXRA8, MYB, MYBL1, MYBPC1, MYBPC2, MYBPC3, MYCBP2, MYCN, MYCT1, MYH10, MYH11, MYH6, MYH7B, MYH8, MYH9, MYL1, MYL11, MYL2, MYLK4, MYO1E, MYO5A, MYO5B, MYO6, MYO9B, MYOF, MYOM1, MYOM2, MYOM3, MYOZ2, N4BP1, NAA60, NACAD, NAF1, NAV1, NAV2, NBL1, NCKAP1, NCKAP5L, NCKIPSD, NCOA1, NCOA5, NCOA6, NCOR1, NCOR2, NDC1, NDNF, NDST2, NEB, NEDD9, NEK8, NELFA, NEO1, NET1, NEURL4, NEXN, NFATC3, NHS, NHSL1, NHSL2, NID1, NIPBL, NKD2, NOCT, NOLC1, NOS1AP, NOTCH1, NOX4, NPNT, NPR3, NPTX1, NR1D1, NR2F6, NR5A2, NRG2, NRP1, NRP2, NRXN2, NSUN3, NT5DC2, NT5E, NTN1, NTN4, NUAK1, NUMA1, NUMBL, NUP133, NUP153, NUP188, NUP205, NUP214, OGDH, OGT, OPA1, OSBP2, OSBPL11, OTUD4, P4HA2, PABPC1, PAK2, PALB2, PALLD, PALM2AKAP2, PALS1, PAM16, PAPPA, PARD3, PARD6G, PARP6, PARVA, PARVB, PATL1, PAWR, PAXBP1, PAXIP1, PBX3, PCDH12, PCDHAC2, PCDHGC5, PCK2, PCM1, PCNT, PCSK2, PDE4D, PDE4DIP, PDGFB, PDGFRA, PDGFRB, PDHB, PDK2, PDLIM3, PDLIM4, PDLIM5, PDP1, PDPR, PDZD7, PDZRN3, PEAR1, PECAM1, PELP1, PER1, PER3, PFKM, PGAM2, PHACTR3, PHAF1, PHC2, PHF14, PHLDB1, PHLDB2, PHLPP1, PI4KB, PICALM, PID1, PIGT, PIK3C2A, PIK3CB, PIM3, PITPNC1, PKD1, PKD2, PKM, PKN2, PKP3, PKP4, PLA2G10, PLA2R1, PLAT, PLCD4, PLCH2, PLEKHA5, PLEKHG1, PLEKHG4B, PLEKHH2, PLEKHH3, PLIN2, PLK2, PLN, PLPP2, PLPP3, PLS3, PLXNB2, PLXND1, PMEPA1, PNOC, PNPLA8, POLE, POLQ, POLR2A, POLR3C, POR, PPCDC, PPFIA1, PPFIA2, PPFIBP1, PPIP5K1, PPP1R12A, PPP1R13B, PPP1R13L, PPP1R35, PPP1R3C, PPP2R3A, PPP4R3A, PRDM1, PRELP, PREX2, PRICKLE2, PRIMA1, PRKAR1A, PRKCA, PRKCE, PROM1, PROSER2, PRPF8, PRR12, PRR14L, PRR5, PRRC2A, PRRC2B, PRRC2C, PRRG1, PRRT4, PRSS12, PRX, PSME4, PSMG2, PTBP1, PTBP2, PTCH2, PTGDR2, PTGDS, PTHLH, PTK2, PTK2B, PTPN22, PTPN23, PTPRB, PTPRF, PTPRG, PTPRN2, PTPRQ, PTPRS, PTX3, PUF60, PUM1, PUM2, PUS7, PVALB, PWWP3B, PXDN, PXYLP1, PYGM, PYGO2, PYY, QKI, QTRT2, R3HDM1, R3HDM2, RAB11A, RAB11B, RAB12, RAB31, RAB3D, RAB3GAP2, RAB40C, RABEP1, RABGAP1L, RABL6, RAD18, RAD23B, RAD54L2, RAI14, RALGAPA1, RANBP2, RAPGEF1, RAPGEF2, RAPGEF4, RAPGEF5, RAPH1, RARA, RASAL1, RASAL2, RASGEF1B, RASIP1, RASL11A, RASSF9, RB1CC1, RBBP8NL, RBFOX2, RBL1, RBM25, RBM5, RBP4, RBPMS2, RCAN2, RECK, RECQL5, REEP3, RELCH, RERE, RERG, REV1, REV3L, RFC1, RFTN2, RFX7, RGL1, RGMB, RGR, RGS12, RGS3, RGS5, RHAG, RHOT1, RHOU, RIC1, RICTOR, RIMS2, RIN2, RIN3, RIPK4, RIPOR1, RIPOR3, RND3, RNF111, RNF144A, RNF157, RNF216, RNF38, RNF6, RNH1, RNPS1, ROBO1, ROBO3, ROBO4, ROCK2, ROR2, RPL3L, RPS6KA1, RPS6KC1, RPTOR, RRBP1, RREB1, RSBN1L, RTKN, RTN1, RXRA, RYR1, S1PR1, SALL3, SAP130, SAPCD2, SASH1, SATB2, SBF2, SCAF1, SCAF8, SCAP, SCAPER, SCARA3, SCARF2, SCN4A, SCN5A, SCP2, SCRIB, SCUBE3, SDC2, SDC3, SDK2, SEC16A, SEC24A, SEC24B, SEC24C, SELENOP, SEMA3G, SEMA4A, SEMA4C, SEMA6A, SEMA6B, SEMA6C, SEMA6D, SERPINA10, SERPINE1, SERPINF1, SETD1A, SETD5, SETDB2, SF1, SF3A1, SFRP5, SFSWAP, SGIP1, SGK1, SGSH, SH2D3A, SH2D4A, SH3BGR, SH3BGRL, SH3BP5, SH3D19, SH3PXD2A, SH3PXD2B, SH3RF1, SHD, SHE, SHISA6, SHISAL1, SHOX2, SHROOM2, SIK3, SIN3A, SIPA1L1, SIPA1L2, SKI, SKIL, SLC12A4, SLC12A9, SLC16A1, SLC16A10, SLC16A5, SLC16A6, SLC22A17, SLC22A31, SLC25A23, SLC25A34, SLC25A5, SLC26A6, SLC27A1, SLC27A2, SLC29A3, SLC35F1, SLC35F3, SLC38A5, SLC39A10, SLC3A2, SLC43A2, SLC43A3, SLC4A11, SLC67A2, SLC6A13, SLC6A4, SLC6A8, SLC7A3, SLC7A8, SLCO2B1, SLF1, SLIT1, SLIT3, SMAD1, SMAD6, SMAD7, SMAD9, SMARCC1, SMC1A, SMCR8, SMG1, SMG6, SMPD4, SMURF2, SMYD2, SNRNP200, SNRNP70, SNX10, SOCS1, SOCS3, SORBS2, SORBS3, SORL1, SOS1, SOST, SOSTDC1, SOX17, SOX21, SOX5, SOX6, SOX8, SOX9, SP4, SPAG9, SPATA13, SPMAP2, SPMIP2, SPOCK2, SPON1, SPPL2B, SPPL3, SPRED2, SPRY1, SPRY4, SPTAN1, SPTBN1, SRD5A2, SRGAP1, SRL, SRPK1, SRPX2, SRRM1, SRRM2, SRRT, SSBP3, SSH1, SSH2, SSUH2, ST6GALNAC5, ST8SIA6, STAB2, STK35, STMN2, STON1-GTF2A1L, STOX2, STRADB, STUM, STX6, STXBP1, STXBP5, SULT1C4, SUN1, SUSD6, SVIP, SYDE1, SYDE2, SYNE1, SYNE2, SYNGR1, SYNPO2, SYNPR, SYNRG, TAB2, TAB3, TAF1, TAL1, TANC1, TANC2, TAPT1, TARBP1, TASOR, TAX1BP1, TBC1D17, TBC1D2, TBC1D30, TBC1D4, TBC1D5, TBCEL, TBK1, TBX1, TBX2, TCAP, TCERG1, TCF12, TCF7L1, TCIRG1, TCP11L2, TDRKH, TEAD3, TEAD4, TEF, TEK, TENM2, TENM3, TERF2, TES, TESK1, TET3, TFAP2C, TFG, TGFB1, TGFB1I1, TGFB2, TGFBI, TGFBR1, TGFBR2, TGFBRAP1, THADA, THBS1, THBS4, THOC5, THRAP3, TIAM1, TICRR, TIE1, TIMM10B, TIMP2, TIMP3, TINAGL1, TJP1, TJP3, TKFC, TLE1, TLE4, TLN1, TM4SF1, TMBIM6, TMEFF1, TMEM108, TMEM11, TMEM131L, TMEM196, TMEM200A, TMEM200B, TMEM204, TMEM245, TMEM259, TMEM26, TMEM260, TMEM39A, TMEM44, TMEM63B, TMEM63C, TMEM67, TMEM88, TMOD3, TMOD4, TMPRSS9, TMSB10, TMTC1, TMTC3, TNFRSF10B, TNFRSF21, TNKS, TNN, TNNC1, TNNC2, TNNI2, TNNI3, TNNT1, TNPO3, TNRC18, TNRC6B, TNS1, TNS2, TOGARAM1, TOPBP1, TOX, TOX3, TP53BP1, TP53BP2, TP53INP2, TPD52, TPH1, TPPP, TPR, TPT1, TRA2B, TRABD2B, TRAK2, TRAPPC8, TRIM33, TRIM7, TRIO, TRIP12, TRIP6, TRPC1, TRPC7, TRPM4, TRRAP, TSC1, TSC2, TSC22D3, TSHZ3, TSKU, TSNAXIP1, TSPAN11, TSPAN18, TSPOAP1, TTBK2, TTC28, TTN, TUBA1A, TUBB3, TUBE1, TUBGCP3, TULP3, TULP4, TVP23A, TWF2, TWSG1, TXNDC11, U2AF2, U2SURP, UBAC2, UBAP2, UBAP2L, UBE2K, UBE2L3, UBE2O, UBE2QL1, UBE4B, UBL3, UBN2, UBR4, UBR5, UBTD2, UGT1A1, ULK1, ULK2, UMODL1, UNC5C, USF3, USP13, USP22, USP34, USP44, USP54, USP6NL, USP7, USP9X, USPL1, UTRN, UVRAG, VANGL1, VANGL2, VAPB, VARS1, VASN, VAT1, VAV2, VEGFC, VIRMA, VPS13D, VPS37A, VSTM4, VWA1, VWA7, VWA8, VWF, WAC, WAPL, WASF2, WASL, WBP11, WDHD1, WDR33, WDR47, WDR62, WFIKKN2, WFS1, WIPF2, WLS, WNK4, WNT10A, WNT11, WNT2B, WNT9A, WWC2, WWTR1, XRN1, YLPM1, YTHDC1, YTHDC2, YTHDF3, ZBTB16, ZC3H11A, ZC3H3, ZC3H4, ZCCHC14, ZCCHC2, ZDHHC14, ZDHHC5, ZEB1, ZFHX4, ZFP36L1, ZFR2, ZFYVE9, ZMIZ1, ZMIZ2, ZMYM2, ZMYM4, ZNF207, ZNF219, ZNF319, ZNF384, ZNF385A, ZNF407, ZNF423, ZNF469, ZNF503, ZNF521, ZNF598, ZNF609, ZNF687, ZNF711, ZNF750, ZNRF3, ZSWIM6, ZSWIM8, ZYX, ZZZ3

Column: Table_2.xlsx-Cluster_2-HGNC_ID
Caption: seawater transfer we compared the snRNAseq profiles at different developmental points [Figure 2A and **Supplementary Table 2**]  Click here for additional data file
Genes (1400): AAMP, ABAT, ABCC5, ABCE1, ABCF1, ABCF2, ABCF3, ABHD18, ABI1, ACBD7, ACLY, ACOD1, ACOT7, ACSS1, ACTR1B, ACVR1B, ADAMTS10, ADAMTS12, ADAMTS18, ADAMTS19, ADD3, ADGRG7, ADNP2, ADRM1, ADSL, AFAP1, AGFG1, AGGF1, AGO1, AGPAT4, AHCYL2, AHSA1, AIFM1, AIMP1, AKAP17A, AKAP8L, AKT1, AKT2, ALDH18A1, ALG9, ALPL, ALYREF, AMD1, ANAPC15, ANGPTL1, ANGPTL2, ANKH, ANLN, ANOS1, ANP32E, ANTXR2, ANXA13, ANXA2, ANXA3, ANXA6, AP1S2, AP2A1, APBB2, APCDD1L, APLNR, APOLD1, ARF1, ARFGAP1, ARFIP2, ARGLU1, ARHGDIA, ARHGEF10, ARHGEF25, ARL2BP, ARL8A, ARMC5, ARRDC1, ARSI, ARSJ, ASAP3, ASB14, ASF1A, ASMTL, ASPH, ATAD1, ATAD3A, ATF4, ATF5, ATG4A, ATOX1, ATP13A1, ATP1A1, ATP1A3, ATP1B1, ATP2A2, ATP5F1A, ATP5F1B, ATP5IF1, ATP5MC3, ATP5MG, ATP5MJ, ATP5MK, ATP5PB, ATP5PF, AURKAIP1, AURKB, BABAM1, BAP1, BAZ1B, BBS7, BCAT1, BCDIN3D, BCKDK, BCL7A, BHMT, BIRC5, BIVM, BLMH, BMP1, BMP2, BMPER, BMPR1B, BMS1, BPNT1, BRSK1, BTD, BTF3L4, BUB3, C11orf98, C17orf67, C19orf53, C1QTNF6, C1orf159, C7, C7orf25, C7orf57, C8B, C8orf74, C9orf152, CACNB2, CACUL1, CADM1, CALR, CALU, CANT1, CANX, CARM1, CARMIL2, CARS1, CATIP, CBLN1, CBX3, CCDC12, CCDC134, CCDC3, CCDC43, CCDC57, CCDC80, CCL20, CCL25, CCN4, CCND1, CCNK, CCT2, CCT3, CCT5, CCT6A, CCT8, CD151, CD248, CD276, CD2BP2, CD34, CD53, CD81, CDC27, CDC42EP1, CDC6, CDCA3, CDCA8, CDH11, CDH2, CDH4, CDK1, CDK10, CDK15, CDK18, CDK8, CDV3, CEACAM20, CELSR1, CENPF, CENPM, CENPN, CEP135, CEP68, CEPT1, CERCAM, CES3, CFAP298, CFAP36, CFL2, CFTR, CGREF1, CHAC1, CHCHD6, CHEK1, CHL1, CHRND, CHST13, CHST2, CHTF18, CIDEA, CILP2, CIRBP, CISD3, CKAP2, CKAP4, CKAP5, CKS1B, CLCN5, CLEC11A, CLEC3A, CLIC4, CLSPN, CLTA, CMC4, CMPK1, CMSS1, CNBP, CNEP1R1, CNMD, CNN3, CNP, CNPY2, COA3, COA5, COG8, COL11A1, COL11A2, COL12A1, COL16A1, COL18A1, COL1A1, COL1A2, COL22A1, COL2A1, COL4A1, COL5A1, COL5A2, COL6A3, COL8A1, COL8A2, COL9A1, COL9A2, COL9A3, COLEC12, COPB1, COPS9, COQ10A, COQ10B, COQ2, CORO2B, COX10, COX17, COX4I1, COX4I2, COX5A, COX5B, COX6A1, COX6B1, COX6C, COX7A2, COX7A2L, COX7B, COX7C, COX8A, COXFA4, CPE, CPNE5, CPSF2, CPXM1, CPZ, CRABP2, CREB3L1, CREB3L2, CREB3L3, CREB5, CRELD1, CRELD2, CRIP1, CRIP2, CRISPLD2, CRLS1, CRP, CRTAP, CS, CSAD, CSE1L, CSGALNACT1, CSNK2A3, CSNK2B, CSRNP3, CSRP1, CST3, CTCF, CTH, CTHRC1, CTSF, CXCL14, CYC1, CYCS, CYP27C1, CYP2R1, CYP3A4, CYP51A1, CYP7A1, CZIB, DAP3, DAPK3, DARS1, DBI, DCBLD2, DCTN1, DCX, DDX1, DDX47, DDX5, DDX56, DEGS2, DENND2C, DENR, DESI2, DHCR7, DHDH, DHFR, DHODH, DHRS11, DHX15, DHX30, DHX57, DIPK1A, DIXDC1, DKK3, DLD, DLL4, DLST, DLX2, DLX3, DLX5, DLX6, DNAJA2, DNAJA3, DNAJB11, DNAJB14, DNAJC1, DNAJC2, DNAJC3, DNM1, DNMT3A, DNPEP, DNPH1, DOC2B, DOLK, DONSON, DPH3, DPP4, DPY30, DPYSL2, DRG1, DSCAM, DSCC1, DTWD2, DUT, DYNC1LI2, DYNC2LI1, DYNLL1, DYNLRB2, DYNLT1, DYNLT3, E2F3, E2F5, E2F8, EARS2, EBP, ECHS1, ECSIT, ECT2, EDA, EDF1, EEF1AKMT3, EEF2, EFEMP2, EFNA2, EFNA4, EFNA5, EGLN2, EIF1AX, EIF2B3, EIF2S1, EIF2S2, EIF3B, EIF4A1, EIF4E, EIF4G1, EIF4G2, EIF4H, EIF5B, ELAC2, ELAPOR2, ELN, ELOVL6, EMC1, EMC2, EMC9, EMG1, EMID1, EMILIN2, EMILIN3, ENGASE, ENO1, ENOX2, ENPP6, ENTPD3, ENTPD5, EOGT, EPB41L4A, EPPK1, EPYC, ERF, ERGIC3, ERH, ESAM, ESPN, ESYT2, ETHE1, ETNPPL, EVA1B, EVPL, EWSR1, EXOSC4, EXOSC7, EZH2, F13A1, F3, FABP2, FABP3, FABP7, FAM162B, FAM193B, FAM20C, FAM43B, FAM53C, FAM89B, FARP1, FARSA, FASN, FASTKD4, FBL, FBLN7, FBN2, FHL3, FIBCD1, FIBIN, FITM2, FKBP10, FKBP11, FKBP14, FKBP7, FLAD1, FMOD, FN1, FNBP1, FOXD3, FOXF2, FOXL1, FOXN3, FOXRED1, FRAT2, FREM1, FREM2, FRZB, FSTL1, FTCD, FTH1, FUNDC1, FUS, FYTTD1, FZD3, FZD7, G0S2, G3BP1, GADD45A, GADD45G, GALNT7, GAP43, GAPDH, GAR1, GAS1, GAS7, GATA2, GATD3, GCFC2, GCLM, GCSH, GDF11, GDI1, GDPD2, GDPGP1, GET3, GGA1, GGPS1, GINS4, GJA1, GJC1, GKAP1, GLIS2, GLRX2, GLRX3, GLT8D1, GLT8D2, GLUD1, GMNN, GMPR, GMPS, GNAI2, GNB1L, GNL2, GOLIM4, GORASP2, GPAA1, GPC1, GPKOW, GPM6B, GPR180, GPR61, GPR83, GRAMD2B, GREM2, GRHPR, GRN, GRPEL1, GRPEL2, GSK3A, GSK3B, GSN, GSTCD, GTF2F1, GTF2F2, GTF2H1, GTF3C4, GTF3C6, GTSE1, GUCY2D, GYG1, GYS1, GZMA, H2AZ1, H3-3A, HABP4, HACD1, HAND1, HAPLN1, HARS1, HAS3, HASPIN, HAUS6, HCCS, HDAC2, HDDC3, HDHD5, HEATR1, HEATR3, HEBP2, HGH1, HHIP, HHIPL1, HIGD1A, HIGD2A, HINT1, HIRIP3, HMCN2, HMGA1, HMGCR, HMGCS1, HNRNPH1, HNRNPK, HNRNPL, HNRNPU, HOMEZ, HOPX, HPDL, HPRT1, HROB, HSD17B10, HSD17B3, HSP90AA1, HSP90B1, HSPA4, HSPA5, HSPA9, HSPB8, HSPE1, HSPE1-MOB4, HSPG2, HTRA1, HTRA3, HYAL2, IARS1, ID1, IDI1, IFRD1, IFT20, IFT43, IFT54, IFT56, IGSF9B, IL11RA, ILF2, INCENP, ING4, INPP5A, IPO4, IPO5, IPO9, IQCJ-SCHIP1, IQGAP3, ISCA1, ITGA5, ITIH4, ITPKA, JAGN1, JCAD, JMJD8, KANSL1L, KAZN, KCNJ11, KCNJ15, KCNJ2, KCNS3, KDELR2, KHDRBS1, KIAA1671, KIDINS220, KIF2A, KIF3B, KIF5B, KIN, KIRREL1, KLF11, KLHL9, KNOP1, KPNA2, KPNB1, KRT14, KRT18, KRTCAP2, LAMA5, LAMB1, LANCL1, LAPTM4B, LARP4, LATS1, LDLRAP1, LEO1, LFNG, LIN7A, LIX1L, LLPH, LMAN1, LMTK2, LONP1, LONRF1, LONRF3, LOX, LOXL1, LOXL2, LOXL4, LPCAT4, LPL, LRRC34, LSM14A, LSM3, LSM5, LSM6, LSS, LTB4R, LUM, LURAP1, LYRM7, LYVE1, MAB21L1, MAB21L2, MAD2L1, MAGOHB, MAMDC2, MANF, MAP1A, MAP1LC3A, MAP2K6, MAP9, MAPK9, MARCKS, MARVELD1, MAT1A, MAT2A, MATN1, MCEE, MCM5, MCTS1, MDH1, MDK, ME1, ME3, METRN, MFAP2, MICALL2, MICOS10, MIX23, MLLT3, MMAA, MMP14, MMP15, MMP2, MMP23B, MOB2, MPC2, MPDZ, MPP2, MPZL2, MRAS, MRPL15, MRPL18, MRPL20, MRPL22, MRPL3, MRPL35, MRPL36, MRPL37, MRPL38, MRPL39, MRPL41, MRPL46, MRPL47, MRPL52, MRPL53, MRPL57, MRPS12, MRPS18B, MRPS28, MRPS6, MRTO4, MSX2, MTDH, MTFR1, MTHFD2, MTRFR, MTSS1, MTX1, MYADM, MYADML2, MYC, MYDGF, MYEF2, MYH10, MYH8, MYL9, MYO1B, MYO1E, MYO5B, MYOD1, MZT1, NAA25, NAA30, NAA38, NAA50, NACA2, NADK, NALF2, NANS, NAP1L1, NARF, NASP, NBL1, NCAM1, NCAN, NCAPG, NCAPH, NCAPH2, NCK2, NCLN, NCOA4, NCS1, NDUFA1, NDUFA12, NDUFA13, NDUFA2, NDUFA3, NDUFA5, NDUFA6, NDUFA9, NDUFAF5, NDUFB10, NDUFB3, NDUFB4, NDUFB6, NDUFB7, NDUFB9, NDUFS5, NDUFS6, NDUFS8, NDUFV3, NECAB2, NELL2, NFATC1, NFATC4, NFIB, NFIX, NHP2, NIBAN1, NIFK, NIP7, NIPSNAP1, NKX3-1, NKX3-2, NME2, NMT1, NNT, NOAZFP, NOC4L, NOL6, NOLC1, NOP53, NOP56, NOP58, NOS2, NOXO1, NPR2, NR2F2, NRP1, NSD2, NSDHL, NSFL1C, NSMCE3, NSUN2, NSUN6, NUAK1, NUCB1, NUCB2, NUDT1, NUDT21, NUP88, NUS1, OAT, ODF2, OPLAH, ORC1, OSBPL6, OSGIN2, OSR1, OST4, OTOS, OTUD1, OTUD6B, OXA1L, P3H1, P3H3, P3H4, P4HA1, P4HA2, P4HB, PA2G4, PABPN1, PAFAH1B1, PAICS, PAIP2B, PAK2, PAM16, PAPSS1, PAPSS2, PASK, PAX1, PBK, PBXIP1, PC, PCBD1, PCK2, PCLAF, PCOLCE, PCSK5, PDE1B, PDE8B, PDGFRL, PDHA1, PDHB, PDHX, PDIA4, PDIA5, PDIA6, PDXK, PEBP1, PER2, PFDN6, PFN2, PGK1, PHB1, PHB2, PHETA1, PHF24, PHGDH, PHKG1, PHLDA1, PHOSPHO1, PHYHD1, PI15, PICALM, PIGO, PIGU, PIM3, PIN1, PIN4, PINLYP, PIP5K1B, PIR, PITPNA, PITPNB, PKDCC, PKM, PLA2G10, PLCD3, PLD1, PLK1, PLK2, PLOD1, PLP1, PLPBP, PLPP1, PLSCR1, PLXDC1, PMEL, PMPCA, PMPCB, PNPLA2, PODXL, POFUT4, POGLUT1, POLA1, POLD1, POLD2, POLE4, POLL, POLR1D, POLR1G, POLR2G, POLR2H, POLR2K, POLR2L, POLR3A, POM121, POMP, POSTN, PPAN, PPARGC1A, PPDPF, PPFIBP2, PPIA, PPIL1, PPME1, PPP1CB, PPP1R1C, PPP2CA, PPP2CB, PPP2R2A, PPP5C, PRC1, PRDM16, PRELID3B, PREP, PRKAA1, PRKAG2, PRMT1, PRMT3, PRMT5, PRMT6, PROB1, PRPF19, PRPF38B, PRRC1, PRRG1, PRRX1, PRSS35, PRTFDC1, PRUNE1, PRXL2A, PSAT1, PSIP1, PSMA4, PSMB2, PSMB3, PSMB5, PSMB6, PSMB7, PSMC1, PSMC5, PSMC6, PSMD1, PSMD11, PSMD13, PSMD14, PSMD2, PSMD3, PSMD4, PSME3, PSPC1, PSPH, PTGR1, PTK7, PTRH2, PUDP, PURG, PWP2, PYROXD2, QSOX1, RAB10, RAB11B, RAB1A, RAB21, RAB34, RAB3D, RABGGTB, RAC1, RACGAP1, RAD54B, RAD54L2, RAN, RANBP1, RAP2A, RARA, RARS1, RAVER1, RBFOX2, RBM4, RBM42, RBMS2, RBP5, RCC1L, RCN1, REM1, REXO2, RGCC, RHBDF1, RHOA, RHOQ, RIBC1, RNF220, RNF25, RNPS1, RO60, ROR1, RPA2, RPF2, RPL10, RPL29, RPL37, RPL37A, RPL39, RPL5, RPL7L1, RPN1, RPN2, RPP30, RPP38, RPS17, RPS2, RPS21, RPS23, RPS26, RPS29, RPS6KB1, RPSA, RRBP1, RRM2, RRP15, RRP7A, RSL1D1, RSPO3, RTCA, RTN2, RUNDC3B, RUVBL1, RWDD1, S100A10, S100A14, S100B, S1PR1, SAP18, SARNP, SASS6, SAT2, SBK2, SCAMP1, SCARF1, SCARF2, SCGN, SCN1B, SCOC, SCUBE1, SCUBE2, SDF2, SEC14L1, SEC22B, SEC23A, SEC23B, SEC24D, SEC31A, SEC61G, SEC63, SELENBP1, SELENON, SEMA3D, SEMA3G, SEMA5A, SEPHS1, SERF2, SERHL2, SERP1, SERPING1, SERPINH1, SERTAD3, SESTD1, SF3A2, SF3B2, SF3B4, SFPQ, SFRP2, SFRP5, SGPL1, SGSM1, SHD, SLC11A2, SLC12A2, SLC16A10, SLC1A5, SLC22A13, SLC25A13, SLC25A28, SLC25A3, SLC25A33, SLC2A1, SLC30A6, SLC35E3, SLC35E4, SLC38A2, SLC38A3, SLC4A1, SLC4A4, SLC5A7, SLC67A1, SLC6A13, SLC6A2, SLC6A6, SLC7A5, SLC7A6, SLC9A2, SMAD5, SMARCA5, SMARCAD1, SMARCB1, SMARCC2, SMARCD1, SMARCD3, SMC2, SMN2, SNCG, SNRPB, SNRPD1, SNRPD2, SNRPD3, SNRPE, SNRPF, SNRPG, SNU13, SNX12, SNX24, SOCS5, SOD1, SOD3, SON, SORD, SORT1, SOSTDC1, SOX4, SPARC, SPATA6, SPC24, SPC25, SPINK2, SPIRE2, SPOCK2, SPON1, SPON2, SPPL2B, SPPL3, SPTBN4, SQLE, SRA1, SREBF2, SRP68, SRPK1, SRPX, SRSF11, SRSF2, SRSF3, SRSF4, SRSF7, SSBP3, SSNA1, SSR3, SSRP1, STARD5, STIP1, STK17A, STK39, STK40, STRN, STT3A, STT3B, SULT1A1, SUMO2, SURF2, SYDE2, SYNCRIP, SYVN1, TAF9, TAGLN, TBCD, TCEA1, TCHP, TDG, TECR, TENT5A, TERF2, TESC, TFAM, TFB2M, TFPI, TGFB3, TGFBI, TGM2, TGM7, THAP10, THBS1, THBS3, THBS4, THEM4, THEM6, THOC7, THOP1, THUMPD1, THYN1, TIMELESS, TIMM17A, TIMM22, TIMM23, TIMM50, TIMM8A, TIMM9, TIMMDC1, TIMP2, TJP2, TKT, TLCD3B, TLE4, TM9SF4, TMA7, TMED3, TMEM106B, TMEM119, TMEM126A, TMEM134, TMEM138, TMEM161A, TMEM183A, TMEM243, TMEM88, TMOD1, TMPO, TNC, TNFRSF19, TNNC2, TOMM20, TOMM22, TOMM6, TOMM70, TOP1, TP53I3, TPI1, TPM4, TPX2, TRAM1, TRAM2, TRAPPC10, TRIL, TRIM16, TRIM52, TRIP13, TRIT1, TRMT1, TSN, TSPAN12, TSPAN4, TSR1, TTC31, TUBA1A, TUBA1B, TUBB, TUBB4B, TUBB6, TUBGCP4, TWIST2, TXN, TXNDC5, TYMS, UBA5, UBA52, UBALD2, UBE2C, UBE2D2, UBE2I, UBE2K, UBE2L3, UBE2T, UBE2W, UBE3A, UBFD1, UBQLN4, UBXN1, UCHL1, UCKL1, UGGT1, UGGT2, UPP1, UQCC1, UQCC2, UQCRB, UQCRC1, UQCRFS1, UQCRHL, UQCRQ, USP14, USP4, UTP20, UXT, VANGL2, VASP, VDAC2, VDAC3, VIM, VIT, VMP1, VPS29, VPS37D, VSTM2L, WARS1, WASHC5, WBP11, WDR4, WDR48, WDR73, WDR75, WFDC1, WFDC3, WHR1, WWP2, WWTR1, XPO4, XPO5, XPR1, XTBD1, YARS1, YES1, YJEFN3, YRDC, YWHAB, YWHAE, YWHAH, ZBTB16, ZC2HC1A, ZC3H15, ZCCHC9, ZFAND3, ZG16, ZMYND19, ZNF385A, ZNF385C, ZNF385D, ZNF469, ZNF593, ZNF706, ZNHIT1, ZNHIT6, ZNRD2, ZRSR2, ZWILCH, ZWINT
